Paper: PMC9656783
Source: Rummagene, which extracts columns of genes from supplementary tables. Genes are given as human symbols even where the study used another organism, and not in the table's order.

Column: ijerph-19-13890.nxml--Marker_Name
Caption: times. These markers were linked to 36 genes, where HLA-DQB1 was found four times (**Table 2**)  The most significant gene expression biomarkers associated with diabetes that were found by using various machine learning techniques and the gene expression data of GSE15932, GSE55098 (A), and GSE30208 (B)209480_atHLA-DQB1ALDOAZBTB3313.07VPS28POMCOTUD5DCTN5TAF5233510_s_atZRANB2ZBTB48DDX46HSPA5HDAC5PDLIM72.08SLC25A46CORO2AACADVLSTYXL1TMTC4POMZP3VRK3
Genes (21): ACADVL ALDOA CORO2A DCTN5 DDX46 HDAC5 HLA-DQB1 HSPA5 OTUD5 PDLIM7 POMC POMZP3 SLC25A46 STYXL1 TAF5 TMTC4 VPS28 VRK3 ZBTB33 ZBTB48 ZRANB2
